Paper: PMC7587902
Gene lists read by software from the paper's tables and supplementary files (Rummagene). Names were converted to human gene symbols, whatever the organism studied; row order is not kept.

Column: main.nxml--Gene_Name
Caption: target genes were measured: IFN-gamma and IL-6 (immune genes), phophoenolpyruvate carboxykinase (PEPCK), glucose transporter **2**  Oligonucleotide primer pairs for real time PCR.1GAPDHIFN-gammaIL-6PEPCKGLUT2ACAT2
Genes (6): ACAT2, GAPDH, IFNG, IL6, PCK2, SLC2A2
